Gene lists read by software from the paper's tables and supplementary files (Rummagene). Names were converted to human gene symbols, whatever the organism studied; row order is not kept.

Genes (1726): HDGF PARN NOL10 SF3B3 LUC7L GNL3L FAF2 TBR1 CCT3 CYFIP1 S100A13 ANAPC1 CD109 AUP1 EXOC1 GOLGA2 DDRGK1 YWHAZ HNRNPU RAB5C TUFM HDLBP PHRF1 MYO1D TNS1 EFHD1 ACTB GTF3C3 PIK3C2A PCNP NDUFA13 ALDH18A1 KIFC3 SLC25A1 ACACA PRCC CD2BP2 RPS3A RBM25 YBX3 YWHAB LARP4 NOC4L RGL2 POGZ SEC24C JUN CCDC197 KRAS NTRK3 EIF3A HNRNPC TJP2 RBM7 PRMT3 MANF TMOD3 FOSL2 CSNK2A2 SLC25A3 TMCO1 FN1 HDAC2 H1-10 TPM4 BYSL SKIC2 BUD31 NELFE PIGT RAN SNRPD2 UTP3 RNF2 ASH1L NUFIP2 PHLDB2 KRT9 TUBB4A GTF2I GRB7 TRIOBP KRT15 NOP14 NDUFV2 SDC1 NTHL1 HNRNPM S100A4 ZNF346 PUM1 SMC2 MAPRE1 BRIX1 KNOP1 ATP13A1 TFAP2D ATXN2 MRPL14 RBM39 MRPS21 PRPF38A RPS27L YTHDC1 CTSL SEC11A CMSS1 PTRH2 WDR82 EXOSC1 SART1 GPATCH4 PNPLA6 TNS3 DKC1 HNRNPH3 DNAJC11 H3-7 HIC2 SORBS3 DECR2 RALY RAB13 SRP68 OTUD4 YTHDF2 DNAJA1 PSMC3 NUP93 EXOC6B SEPTIN10 CENPV EIF3J MSH6 DNAJB12 SNRPG SCFD1 INTS13 USF1 UTP6 SNU13 UTP23 RUVBL1 THEM6 GNL2 RPL28 CHLSN GPRC5A ANP32B AFG3L2 ANXA2 NIFK CCT4 PRPF6 HSPA2 HNRNPLL EIF2S1 HMGA1 TUBA1C DAZAP1 RPL10 AP2A2 HLTF P4HB SLTM MPHOSPH10 DNAJA3 RPS23 WRN DPM1 CACTIN HNRNPUL1 MOGS DDX42 CNOT9 BAG2 XRCC6 PRKRA NR0B1 ZCCHC8 ZNF609 ATP6V1A VEZF1 GMPS FKBP8 CYC1 RPL19 RPLP0 SCRIB SNTB2 CNOT1 PPP2R1A DDX47 MYL6 SYNPO DCUN1D5 ALDH1A1 SMPD4 CNTNAP1 TFAM ACTN2 BICC1 CIRBP LMO7 GSN YME1L1 DDX31 NDUFS4 SNRPF ARPC2 RPS15A LSM14B VDAC2 TECR SRFBP1 XPO1 RDX DHX29 CHD4 HADHB CFAP20 SMC1A MDH2 SF3A2 FLOT2 XRCC5 CSTF3 RIOX1 CRYZ SCAF8 CSRP1 ATP5F1A SRSF1 EIF4H GNAI3 TAGLN2 LRPPRC PIGK MED1 PRPF3 TAOK2 DDX54 LLGL2 DDOST RPL37A ABLIM3 RPL35A RPS21 DDX3X NSUN5 SENP3 STX5 PHF5A KPNB1 RPS3 C8orf33 G6PD ACTL6A RTN4 ACADVL CCDC137 CYCS CSNK1A1 CCT6A ABCC1 CKAP5 GPAA1 UBAP2 TMEM205 RIF1 EIF4G3 CPSF6 RPLP2 CAVIN2 GOLIM4 RBM42 NOC2L SRSF2 HSPA8 AP2A1 SEC61G RPS11 DNAH8 IQGAP3 CFL1 PPP2CB NME2 ATP5PD NTPCR FLOT1 RBM10 SFSWAP TRMT10C SEC22B GSDMA RAB10 CHD8 TMED7 DOCK5 SPTAN1 JUNB TFB2M TAOK1 RAPGEF2 RBM4 RPL38 AGPAT2 RPL29 EPN1 CPT1A DDX1 RBM3 GNPNAT1 PDS5B UBTF BAZ2A TOP2B ITSN2 CLTC SLC25A4 ZCCHC9 EMC4 POLR2H CS H1-5 CD44 NDUFB4 ADD1 ZNF512 ITPR3 COX4I1 OSBPL5 HIP1 ALDOA RCOR1 TKT PWP2 CRAT SSR3 CEBPZ MYBBP1A TOP2A YTHDF1 SLC25A17 SERPINB12 CALD1 UTRN SEPTIN11 CTNNB1 TASOR INTS6 SMARCA2 MIDEAS DDX55 CLASP1 PCID2 HMGA2 SF3B1 PLOD2 CCNK ACTR1A PCED1B SF3A3 FGF2 G3BP1 TOR1AIP1 RARS1 RPL7A YLPM1 EXOC4 GLG1 YY1 SNRPA1 RPL11 LSM12 ARPC3 TEX10 ACTC1 CAPRIN1 MSN SLC27A4 ZFX PELP1 PALM2AKAP2 MICU2 NCKAP1 LIMS1 CNKSR2 AATF FBL RBM19 IARS1 STT3B TPM3 RALA RHOG SPCS3 UFL1 SMARCB1 TIAL1 HBS1L AP2M1 RFC3 SMARCE1 CEMIP2 NUP210 RBMXL1 RPL18 EIF4A2 DNAJC1 CALR RPL13 NUCLEOLIN ATAD3B RETSAT DBNL SMC3 SLC27A2 MYH10 TXN NHP2 AIFM1 RBM14 DNM2 ELAVL1 LLPH NOP10 PIP GATAD1 SVIL RRP1 EXOC8 EIF4G2 FARSB RECQL RPL10A RPS2 ATP2A2 TANC2 TMX2 CSTF1 STXBP3 SART3 WDR11 EMC2 MSH2 DHX38 C1QBP CYP2S1 CDK12 FNBP4 SERPINE1 SPTBN1 RPS12 BCAP31 PEX11B WDR5 LMNB2 CNP CPEB4 AGPAT5 GRAMD1A SOAT1 TUBB ILF3 SRPK1 NDUFA12 POLR2A ABCC3 NOP53 KPNA3 SRBD1 SLC25A12 ASCC1 XRN2 TCERG1 DNM1 MTX1 MYH9 DDX49 IGF2BP1 NME1 DDX6 RCC1 SEPTIN7 NPM1 PRSS23 ESYT1 DRG1 LRCH1 WDR18 EXOSC9 PDAP1 IMP3 EXOC3 RAB11A CCT7 MATR3 PRPF40A RRP1B KDM1A AIFM2 TAF15 SMNDC1 EPS8 NFIC NCOA5 TRA2A DYNC1LI1 DNAJA2 KRT19 SCCPDH RBMX RAP1B NOP16 WDR36 PREB MTHFD1 HNF4A ACTR2 ZC3H18 PRMT1 SQOR PDCD4 HSP90AA1 RBM12B ACAT1 KDM2B RCN2 ACLY HSPG2 DDX50 DOCK7 PHF8 NPLOC4 PACS1 RBBP4 GTF2H2 IK PRPF8 PSMC4 HNRNPAB RUVBL2 TUBG1 SET CDC42BPA HSPA9 SNRPC NFIB MAK16 PRRC2A SNRPD1 CTTN TRAM1 CALML3 AQR TP53BP1 DSTN BMI1 HNRNPK SUPV3L1 TNFAIP2 LUZP1 SUPT6H COPA H4C1 CCAR1 EIF5AL1 MRPL9 RPL36 ACSL3 OCIAD2 SRSF9 RPS15 SCAF4 CAPZB RPS6 TRMT2A SLX9 UFD1 PDS5A THOC2 BAZ1B SND1 DDX10 ACIN1 ERLIN1 RPL21 TENT2 S100A8 HMOX1 DAP3 FLNA HNRNPL RPL23A SRSF3 BRAP RPL14 IMMT PON2 NDUFS7 SRP9 RAD50 CDC42 RRBP1 TSSK4 ELMO1 RBM8A DDX41 CAV1 INTS1 SNRPA PACSIN3 RPS27 RPL6 NSUN2 EIF5 PRMT5 COL5A1 FNDC3B RPL5 TRIP6 SEMA3C DNAJC8 EIF3B DPY19L1 MRPL11 HNRNPH2 RPS9 DDX24 ASCC2 RPL13A SMN1 USP10 LIAT1 MYL12B RPL18A SIPA1L3 EPB41L4B CELF1 BABAM2 MIOS CHCHD3 TMEM41B KRI1 BAZ1A PPIB RBM26 FMR1 MTCL2 RP9 PRPF4 ATXN2L FXR2 CBX3 TRA2B MGST3 ADD3 MACF1 RPL30 DHX30 LIMCH1 POLI DDX39A RPL9 PRP4K NKRF EEF1A1 SLU7 EHBP1 KRT74 PPP1R12A PRDX1 TRIM26 EPS15L1 TMEM33 PALLD HNRNPA3 EIF4B FARP2 B3GAT3 AKAP8 ABCF2 RPS13 RHOT1 HMGB1 MSI2 NKAP ABHD12 SKIC8 FXR1 SF3B4 EIF3G SRSF4 PURA CBX1 LENG8 BSG HNRNPF SNRNP200 LYAR DHX57 RPRD1A SMAD3 SUMO1 RPS18 CDK7 LAMC2 LACTB PKP4 MPHOSPH8 CAPN1 SIM2 MCAT CNN3 RPRD2 LDHB TIA1 RPS17 CPSF4 KRT18 MYEF2 NDUFS5 EEF1G HEATR3 ATP1A2 DHX9 PA2G4 FOCAD IPO7 STAU1 RACK1 SNRPD3 PFKP RRP12 QARS1 RBM5 ABLIM1 CDK13 HNRNPA1 SELENOH ESYT2 PLRG1 CTBP2 MAP4K4 MRPS7 UTP4 YARS2 MACROH2A1 PUF60 STOML2 NACC1 VASP TPM2 CTNNBL1 PIGS RANBP2 TTC28 SRP54 HK1 CAPZA2 POLDIP3 RFC2 RPL27A NR2C2 SF1 LRRC59 VMP1 GNAI2 FKBP3 RPS28 CSDE1 RBFOX2 CTCF DDX27 YES1 RPN1 CAND1 APEX1 RAVER1 CDH1 EXOC2 DHX16 RPS7 NOC3L ADNP CORO1B PPIL2 EXOC5 TSLIG3B LIG3 UQCRC2 KRT79 PLD2 GRWD1 SUGP1 ERCC2 PAM16 IMP4 MT-CO2 GTF2H1 DEK SCYL1 LIN7A KIF2A NOMO2 MOV10 ADD2 THOC6 XRN1 VDAC3 SSB LDB1 LTF RNGTT FAM162A PKP3 RAC1 KTN1 ETF1 ATRX KIF4A GLYR1 ATP1B1 ARPC5 NDUFB9 TIMM17B GNL3 RCN1 ARPC1B SEC16A AHNAK RPL15 PPAN IMPDH2 MBP TRIM56 CPSF3 YBX1 SNX33 ZFC3H1 ZNF24 CORO1C ELF3 PELO DDX5 DAD1 MORF4L2 EIF3I RFC4 GTF2H4 TRAP1 NDUFB5 LARP4B PLEKHA5 NCBP2 SMARCC2 MAP4 PQBP1 POLR2G ALDH3A1 FAU RBM47 RPF2 KHDRBS1 MISP RPS16 SRSF7 NIP7 RPL24 ZBTB7A GTF3C1 RBM15B MRPS28 TERF2 SMARCAD1 ACTR3 MCTS1 H2AC20 MAP7D1 PAK1IP1 MYO15B RER1 TRMT1L ACTA1 CSTF2 AGK ILF2 RRP7A PGD PTPN1 LARP1 HADHA PKP2 CSNK2A1 MRPS27 ATAD1 CHTOP UGT1A9 EIF2S2 TOP3A DIMT1 RMDN3 SEC61A1 PDLIM5 ANAPC5 PAWR CBX8 SF3B6 INTS10 ABCF1 MARS1 RPP38 EIF1AX SLC2A1 NIBAN2 TMEM97 MVP ERLIN2 RALB TSLIG3A SPATS2 MDN1 MKI67 TSPYL5 CUL1 EIF3CL PTGES PHF3 NDUFV1 NDUFA9 NDUFC2 PSIP1 SMCHD1 CASK RPL32 CNOT12 ADAR RBBP6 RNF213 DLST ATP5MG GTF2F2 HDGFL3 MFAP1 LUC7L3 SAFB GDI2 ZNF638 CCDC124 RRAS NCOR2 AKAP17A AHNAK2 SLC3A2 BCLAF1 NUCKS1 ACBD5 MAGT1 POLR2C TRIM47 WDR1 TMEM126A STON2 GHITM EEF1B2 TCP1 ZBTB25 HEXIM1 ARPC5L RPL34 TARDBP INTS7 RPP30 TOX4 PPP1R9B PURB ZC3H4 RPL7 SUPT5H NAP1L1 POLR2E LPGAT1 S100A7 EMC7 DNAJC9 TFCP2 RPS19 COPG1 MGST1 SAMM50 NDUFA5 EIF5B FAM91A1 ANXA6 S100A9 HBA1 LRRFIP2 TGFBI XPO5 SRRM2 TMEM43 MRPS23 OSTC H2AZ2 LSM14A PHB1 TRIP12 NOP56 TUBB3 DCAF7 SMC6 ACOT13 KRT10 APOOL CANX SDAD1 CAMK2D ZNF326 TNRC6B PTBP3 DCAF13 LARP7 MYO6 OAS3 RSL1D1 EEF2 RPS8 KRT6B CALU GTF3C4 DSG2 EXD2 PGAM5 PLEC GULP1 EIF3E MBNL1 LRWD1 SPTY2D1 THOC1 FAM120A RNASEL UPF1 STRAP NELFCD RBM34 VDAC1 GTF3C5 TJP1 ATP5PB MAVS ALDH3B1 PTK2 RRS1 CDK11B GLUD1 MTUS1 PSMD2 NOLC1 ENAH ZNF148 FLII POP7 ZNF281 GTF2IRD2B ITGB4 DDX21 QPCTL EMG1 SEC23A EIF4E2 CEBPB RPS6KB2 EEF1A2 PTPN14 EXOSC7 TEFM AGO2 RBM6 HNRNPDL SUN2 DARS1 ZNF787 STT3A EIF3M LEMD3 ZNF629 LRGUK SHKBP1 DDX52 RGPD3 FLG SAMD4B SLC25A5 ACTBL2 AFG2A MYH14 LMNB1 NUDT21 NOP9 ERC1 LSG1 AKR1C3 ASPH INF2 SLFN5 FLNB PRKAR2A PHC2 ZBTB7B FHL2 CUX1 MT-ATP6 IGF2BP2 STIM1 MLEC ACSL4 AP2S1 CTNNA1 RFC5 PHF23 RPL12 ZFP91 FTSJ3 PARP9 YWHAG RBMS1 THRAP3 MRE11 TCOF1 SRP72 TBL2 CSTF2T SKIC3 NCBP1 LTV1 TJP3 FOXA2 SPEN ABCD3 IGF2BP3 LAMA5 WBP11 SSR1 SAP18 RPN2 SMARCD3 FUS LDHA PPIH IQGAP1 COX6C PRKDC HSDL2 NDUFS3 AKR1B10 RAI1 HACD3 MTDH ALDOC POLRMT UACA SYNCRIP ABCC2 CUX2 NACA U2AF1 S100A10 HSD17B11 HKDC1 JAK1 HSPD1 DCD G3BP2 INPP4A IQGAP2 ZNF768 MTCH2 SRC EZR RALYL HNRNPH1 HNRNPR HNRNPA2B1 EIF2AK2 MYO1B DDB2 PLGRKT UBA52 SMARCA1 CLPTM1L GOLGB1 MED15 DHX36 TUBB4B PABPC1 RPL27 ZNF207 TUBGCP2 MTX2 ARL6IP4 MRPS35 RPS19BP1 CDH2 PRPF38B LBR EML4 NOL11 RNPS1 ANAPC4 RPS24 SRSF5 CNTN1 PICALM SMARCA5 NELFA BMS1 VAPA PYCR1 PAXBP1 TP53I11 FNBP1L POLR2B EIF4A3 CHD2 PDIA3 EIF6 KIF1C RNF20 SEC63 PACSIN2 COX7A2 SERPINC1 UBAP2L KRT78 RSU1 RBM28 NOB1 LIMA1 NUMB CDC73 MYO9A PPP1CC KRT17 CKAP4 CDKN2AIP MMGT1 NEDD8 SNX9 ALB USP39 PNN KHSRP ACTN4 EIF4A1 YWHAQ ACTN1 EXOSC8 BAIAP2L1 RBBP7 EMC3 PPP1R18 UGDH FIP1L1 DNAJC13 EXOSC10 HSD17B4 NDUFA8 DNAJB14 RBM17 HCFC1 SUB1 ZFR CDC23 AKAP8L KRTCAP2 XAB2 VIRMA ERCC3 CDC16 SSR4 UTP15 DDX56 MYO1C RBM15 PDLIM7 SH3BP4 LEMD2 PHC3 RPL7L1 UTP20 PATZ1 SNRPE CORO2A RPL4 GAR1 ECH1 TPI1 EIF3L VARS1 MRPS22 EHD2 STAT1 SPECC1 ACOT9 NOP58 KANK2 DLG5 CPSF7 HSPA1B USP6NL RCC2 MCM5 TPR ANKLE2 ZNF598 NME4 FKBP11 SF3B2 CAPZA1 SUGP2 STAG2 KRT85 DHX15 MRPS17 BCKDHA PES1 FEN1 VPS11 HMGB2 PECR NDUFB10 EIF4G1 ENO1 SUPT16H PPP1CB CDS2 PDCD11 MORC4 ORC2 MICU1 RBM27 APOBEC3C PRRC2C DIDO1 EMC8 GPX8 SSBP1 RPS26 NDUFB3 SEPTIN2 POLD1 SRPK2 ILK KRT81 CCT8 PARD3 JAGN1 EIF2S3 QKI CCDC80 SNRPB IKBIP INPP5K RPL26 SAFB2 CTNND1 ZNF512B KRT5 VCP AKR1C1 PRPF31 LETM1 CLASRP DBT ARF6 PTGES3 GALNT1 CPSF2 DNAJB1 SRSF10 NEFM GIGYF2 DNMBP RPS25 PSMD8 PUM2 EBNA1BP2 ORC5 MGST2 CPSF1 CSK UQCRC1 RPLP1 NOSIP RHPN2 LPP API5 NONO CSNK2B C1orf35 RPL22L1 KHDRBS3 SRSF6 CDC27 ALYREF SPATS2L GALNT2 EXOSC2 PTBP1 DHX8 NDUFS2 NOL9 NDUFS1 YTHDF3 HSP90AB1 CCT5 TMEM214 PDIA6 CTNNA2 MAP1B DSG1 MYO1E TMEM245 GPC6 CYP24A1 H1-3 GTPBP4 KRT6A ARPC4 TCEA1 YWHAE NF1 THOC3 SLC16A3 ANXA1 ASCC3 FARSA PABPC4 RRP15 RPRD1B WDR33 TFIP11 DDX23 PPHLN1 STAU2 CCAR2 SRSF11 TOP1 RTCB HBB CNOT2 POLR1G PABPN1 DDX18 KRT7 GCN1 RPS20 CWC25 PPP1R42 OCIAD1 ANP32E ARL6IP5 ATAD3A EWSR1 HNRNPD HP1BP3 GPATCH8 RPL35 UTP14A CWF19L1 CAVIN1 AGR2 SRRM1 PSPC1 H2BC21 FMNL2 DHX37 DYNLL2 RPL31 MYO18A TGM2 CLINT1 TPM1 ATP5F1C CCDC47 MTREX RBMS2 PKM EEF1D ZNF451 RPL8 SRPRB MAP2 MTCH1 PPIG CYFIP2 TAF2 TMPO SRPRA EXOC7 CBX4 NMT1 PLEKHA6 EIF3F INTS11 OPA1 MCM3 MRPS34 ABI1 KRT2 CLK1 TBL3 CDC5L TEAD1 ATP5F1B AP2B1 POP1 DSP PRSS1 MT-ND4 GNAS PPARD U2SURP YTHDC2 MYADM MPRIP RPS4X KRT14 VIM KRT1 RTRAF DDX39B SRP14 ZC3HAV1 ATP5MF SLC25A11 PPFIA1 CDK5RAP3 PAF1 GAPDH ZW10 EPHA2 LSM2 PUM3 MYOF CHERP RBMX2 SNW1 SNRNP70 ZG16B PPFIBP1 MRPS25 RPL3 STOM SPG7 SYMPK RCL1 RING1 TAPBP KPNA4 LCN1 SHROOM2 RPS5 PPP1CA ABCE1 ZC3H6 JUP ANAPC7 RBM45 RNMT NUMA1 RNF40 ERMP1 ACAD10 AHCTF1 RSRC2 OGT SNRPB2 EFTUD2 UTP18 HNRNPUL2 EDC4 CCT2 DYNC1H1 EIF3H PARP1 PTCD3 EXOSC4 HEATR1 CMAS SPCS1 HSD17B12 HSD17B10 MAGOH CREB1 EMC1 PLCD3 RPL17 POP4 ZC3H13 U2AF2 PPIA NUP155 SFPQ SPCS2 MCU SAP30BP KPNA2 EIF3D SGPL1 TRIM4 FUBP1 PCBP2 KRT80 TSR1 ALKBH5 NSD3 FLG2 VPS28 EMD H1-0 POLR1E SSRP1 ZMYM2 KRT16 RBM33 NQO1 CBX5 RAI14 TUBA4A PPP1R10 DDB1 GTF2E2 USP7 SMC4 PRPF19 VRK2 HNRNPA0 NDUFA10 CISD1 SEPTIN9 PHB2 PGK1 RRP8 LAS1L ATP5PO BUB3 CP WIZ RPS14 SERBP1 ALDH3A2 TRIP4 GTF2E1 CTSD GPD2 NXF1 NDUFA6 SNRNP40 STRBP SLC25A6 TMED2 DECR1 DBN1 MKRN2 MRPS12 TRIM25 AFDN ESF1 SF3A1 TPP1 HTATSF1 HOXB8 OSBPL8 PAK4 ORC3 SCAF11 CDC42BPB TMED10 TFAP2B INTS5 FUBP3 FECH SARNP AAAS RFC1 NT5E RAB39A RPSA RPL23 DDX17 AGPS DDX46 NDUFA11 ARHGEF28 TOR4A EXOSC5 RPS10 PWP1 STEEP1 FGD4 WDR3 SRRT ERGIC1 EXOSC3 NAT10 KPNA1 SMU1 INTS14 SEC61B CCNT1 KRR1 NOP2 NOL6 SREK1 LMNA HSPA5 HMGB3 TRIM28 SLC25A13 PCBP1 RPL22 KRT8 NGDN
Column: pone.0298295.s004.xlsx-Sheet1-S2_Table_The_identified_proteins_based_on_the_biotin-labeled_sequences_P0_P1_P2_and_P3

Genes (1788): ZNF609 SHANK2 PIGS ATP13A1 EHD4 ESF1 B3GAT3 OSTC TBL1XR1 STON2 DYNC1H1 DDX39B IMMT RPL13A RPSA CFAP20 MID1 U2AF1 SLIRP C1orf116 PRDX1 SRP9 SRFBP1 CANX RHPN2 CCAR1 IMP3 HSPA12A NDUFB5 U2SURP CALR ELK3 APOOL RPS17 CACYBP SBDS ILF2 DDX54 MYO15B IGF2BP2 PLGRKT DAPK1 UBASH3A HNRNPAB AATF PDCD4 EMC2 EIF3G TRA2A FARSA NDUFB10 MCM3 CSTF1 DDX21 FTSJ3 CCT6A PMS2 FLG2 HMGA1 PSPC1 RPL21 PINX1 PARN LMNB1 RPL10 YTHDC1 RECQL H2BC21 CCT2 DRAP1 CTNNBL1 RSL1D1 RAB1A CHCHD3 MED15 LAMB3 DDX46 HSD17B4 RPL29 GNAI2 NELFCD RBM12B VPS13B SFPQ NKAP RBM10 NUMA1 EIF1AX CKAP5 RBMS1 ACLY H1-5 SMARCD3 PGK1 BCLAF1 MRRF KRT33B NAP1L1 EEF1D NSMCE4A SERPINH1 RPL27A ERC1 FBL WDR43 RPL19 CRYZ POP1 WIZ SND1 CXXC1 SNX33 CLINT1 ZKSCAN1 LMNB2 SNW1 ELAVL1 ATP1A1 RBM27 SPEN AP1G1 TECR RPS13 ELF3 PRPF4 SEPTIN9 TMOD3 EIF4A3 HNRNPF CEBPD INTS13 CDH1 GTF3C1 RPL17 BMAL1 GTF3C2 FLNA AKAP8L RPL13 S100A8 RBM8A RPS11 EIF2A CCT5 GNL3 ZNF281 KDM2B RBM28 TPM3 PPIL4 PLCB4 EEF1G EXOC1 CAV1 TOR1AIP1 NOC3L PABPC4 TRAM1 RNASEL AKR1B10 UQCRFS1 EIF4A2 SLC25A12 KIF18A SCYL1 KRT18 NELFA RER1 RPS12 SP3 ACBD5 EML4 CHD4 PWP2 ZFP91 DNAJC1 NIPSNAP1 MBNL1 KRT85 BRIX1 KDM1B AP3B1 WASHC4 SERBP1 DDX27 MYH10 HNRNPA0 FLNB EIF3L KLF5 RPS27 ABCE1 EEF1B2 SLC25A13 PKP2 H2BC18 HSD17B10 MYO18A DTD1 MTARC2 SMU1 MIA2 LASP1 ZC3H4 PPP1R8 TOMM20 POLD1 DNAJC9 SLC16A3 TMEM33 EIF2AK2 MEN1 DNMT1 VDAC3 EEF2 KRR1 CCAR2 OTUD4 TBL3 SMC1A IDH3B ACTB CHD1L NCBP2 PPP1R12A RNF40 ZC3H13 NUP155 NOC4L CORO1B TJP2 WDR82 HSPD1 MRE11 HMGXB4 TPM2 STOM PCNP H1-2 PELP1 KIFC3 TSPYL5 HDAC6 HSPB1 HMGA2 INTS1 SNRPE TAOK1 ESYT2 TUBA1A LUC7L3 HBA1 RBBP7 UACA PPP1CA MTIF2 NDUFS2 VRK2 DSG2 AP2S1 DNAH8 ATP5MG EIF3B TRIM25 PPP2R1A HMGB1 MSI2 SLC25A1 HMOX1 ARF6 PNPT1 PQBP1 PECR NSMCE3 EXOC8 HADH CD44 LIN7C CCDC47 AHNAK ZMYND8 TMED7 EPS8 CAPZA2 ASPH EIF6 EEF1A2 GTF2F2 ACOT9 POGZ PRDX4 DNAJB4 PDLIM5 SUB1 IMPDH2 PALM2AKAP2 TNS3 RUNX1 NOL10 EHMT2 ZNF24 ZBTB10 KHDRBS3 SAFB CAVIN2 G3BP2 IK TCF7L2 PSMC3 CACTIN CCNT1 BAZ1A ABCD3 ATXN2 UTP20 QKI DBNL SPATS2 ABLIM3 MRPS5 DDX56 HDGF ZNF768 SRRM1 SPTBN1 PRPF38B ABCF1 MRPL10 NPM3 LANCL1 SPTAN1 RAE1 KMT2D UQCRC1 EFTUD2 HTATSF1 GTF3C4 INTS14 PHB2 PPP2CB DPM1 HSPA9 POLR2E EXOC6B UBAP2L MAOA MDH2 VIM AKR1C3 TMED2 ATP2A2 KRT9 SELENOH SCAF11 RPS3A HSP90AB1 APEX1 NQO1 PURA TPM1 CCNK VPS45 KPNA2 PARP1 EXOSC10 YBX1 CREB1 PNN VPS35 EXOSC5 GTF2F1 CMSS1 ARHGAP17 OAS3 NHP2 RBMS2 TUBB3 TFAP2B CDC42BPB DDB1 USP6NL CSNK2A2 DYNC1LI1 SUPT5H GTF2I CBX8 ERBIN GAR1 ORC2 OCIAD2 PNISR ZDHHC5 SF3B6 PYCR1 GNAS NMT1 CDC5L PSMC5 NPLOC4 NBN KRT8 DHX29 DOCK5 C1QBP CLK4 DIAPH3 ACSL3 PIP CNOT12 BAG2 RAN EIF3I LCN1 BMS1 ACTR3 RFC3 HSP90AA1 ATP5MF DNAJA3 SRRT RPS18 TOP1 ZNF579 CSRP2 EIF4E COX6C SH3BP4 KRT78 ORC5 SEC62 SSR4 PKP3 ZCCHC9 LLGL2 YME1L1 EIF2S2 SNRPC PCF11 RPS8 PPIL2 SUMO3 SEPTIN10 RCN2 NACA CEBPB SLC25A10 KPNA1 PDIA5 TCERG1 PPIL3 MACROH2A1 OGDH MAP1B S100A10 CDC16 YTHDF2 STEEP1 MAFK LDHB GLYR1 KRT75 PPFIBP1 ALDH3A2 S100A7 CCDC80 CDH2 MYO1E RPS20 DDB2 SAP18 PAK1IP1 STRBP XRCC5 MYBBP1A PCBP1 WRN PSME1 AKR1B1 ACADVL ACOT8 SNX8 RAP1A MAPRE2 JUNB RPS26 EIF2B4 ZBED6 SQSTM1 JUP PFN1 LARS1 RPS10 NOP10 KHDRBS1 NUCLEOLIN TFIP11 DDX5 CHID1 TOX4 SRSF5 MDC1 MSN MBP RBM17 KIF22 ABCC2 ANXA2 TMEM43 DLST PRKDC XPO1 FNBP1L MTX2 ZNF512 SIPA1L3 NIFK PTK2 RPL15 NGDN TMEM41B CLPTM1L CPSF2 H3-7 SHMT2 TOP2B ACTBL2 IGF2BP1 SNRPB2 MTHFD1 CAPN1 NUCKS1 COPB2 HNRNPLL FKBP3 DEK BAZ2A ABLIM1 ZRANB2 CAVIN1 SEC22B ADAR LUC7L2 WBP11 MICU1 YBX3 PDCD6 USP7 CPSF1 NME2 PDAP1 SLC4A1AP GOT2 H2AC20 DDX39A KRT86 THOC2 NFRKB PUM2 RBM42 RPP30 RPL36 GTF2H2 HBD NOMO2 CSK PRPF3 PEF1 DDX24 POLR1A SQOR BTAF1 IMP4 XRCC6 SAMD4B TPI1 DIDO1 GRB10 ECI2 SNRNP70 SRSF11 CLTC COPE UGT1A9 RPRD1B NDUFV1 ADD3 CAST BUB3 ERMP1 DNAJA2 VCL AGPS PLEKHA7 PCED1A DDX18 AP3D1 CTTN TFAP2D HDAC2 BRD3 SEC24C SPTY2D1 HCFC1 THRAP3 DDX6 RBM5 MVP MRPS17 HMGB3 SPCS1 NDUFB3 RDX ZC3HAV1L SNRPG RRP15 PATZ1 ZBTB7B PARD3 PHB1 ARPC1B NCAPG IGF2BP3 RGL2 RCOR1 PPIA TLN1 EIF3H FHL2 TUBB2A SF3B1 SPCS2 SPECC1 PSMA4 SERPINC1 INTS11 BCAP31 CWF19L1 MLEC SHOC2 HLTF SF3B3 SKP1 SMARCA1 RBM4B FLII NDUFA12 RBBP5 MOV10 ARPC2 FN1 FLOT1 ATP5PB SAMD1 SRRM2 GGH MAP7D1 SRSF4 APTX TBX3 MRPS22 NME1 CISD1 NFIA HMGB2 MCU BRD4 THOC1 WDR36 GTF2H4 CSTF3 KRT79 PRRC2A EPHA2 PEX11B DDX49 PPP1R10 RPL38 FARSB HNRNPU AP1B1 ZNF384 ARHGEF28 VPS4B PRPF40A KRI1 CORO2A CAPRIN1 MAFG NUDT21 RUVBL2 DDX17 DMTN SCFD1 RPL11 ACIN1 PSMA2 NAT10 CNOT2 NCAPH CCT4 TRIP6 ZNF638 PSMA7 RALY SCAF8 BAIAP2L1 GCN1 SAP30BP SF3A2 DSP YARS1 CCT7 PLRG1 HNRNPDL CKAP4 UBA52 SF3A3 TRIM4 HDLBP TSLIG3A NSD3 CTNNA1 CDC73 ARPC5 CISD2 RPS2 DRG1 MFAP1 KRT34 SAFB2 JRKL RPL28 EPRS1 WASHC5 VPS33B RAVER1 PAICS NOP16 ALDH7A1 DDX52 NDUFS5 CTNNB1 CEBPG ACTN4 COPG1 SMARCA5 KRT16 NUFIP2 LRRC59 RNPS1 MPRIP LEMD2 KIF4A RCC1 AP2A2 C1orf35 ZFX SF3B4 AKAP17A ANKLE2 SLC25A4 ANXA5 RPL7A DLD SUPT6H SRSF1 TPM4 FXR1 LPGAT1 HNRNPH3 AP2A1 BCKDHA MTCH1 TCOF1 NDUFB9 DDX50 MAPRE1 TASOR DDX23 INF2 SCYL2 GPI CHD2 EHD2 MPG NOP56 RPS15A CYP24A1 NDUFA10 PUF60 DKC1 DBN1 GNAI3 RPN1 HSP90B1 DNAJC10 RPS16 DYNC1I2 RBM6 CSRP1 GIGYF2 SLC27A2 HEATR1 ZNF346 PHLDB2 HPCA PAK4 SRSF6 SYMPK AIMP1 CDC42 POLDIP2 NAA40 CEP89 TAF15 CPSF3 NUMB STAG2 SKIC3 AHDC1 SET RBBP6 SLC25A5 PRMT1 MRPS26 LEO1 NOL11 CNP SREK1 PPP1R9B TFCP2 SMC4 INTS3 KRT6B CAPG RAC1 WDR33 PSMB1 CCDC124 SPATS2L CFL1 RPL34 HNRNPH1 HNRNPD RFC5 TMEM109 FECH VASP RPL9 FHOD1 PKP4 AFDN TCF20 CNTN1 EXOC5 DARS2 SNRPD3 HNRNPL HNRNPC TGFBI SNRPA1 ABI1 SKIC8 SH3KBP1 RPS3 KDM1A GPC6 STX5 EIF3F RAB15 LSM12 RHOF ACAD9 SNTB2 KANK2 CASK RIOX2 CEBPZ FARP2 ATP5F1B AP2M1 LRRC47 PTBP1 DARS1 CTSB ITPR3 SORBS3 SAMM50 NDUFB4 MTX1 LACTB RTCB TAGLN2 L3MBTL3 LMNA GALNT14 MSH6 SRSF2 CAPNS1 SMCHD1 PIAS1 SMARCA2 CALD1 CBLL1 MECP2 PPP1CB TUBG1 RBM4 FAM120A TJP1 PARVA PIKFYVE GRAMD1A LSG1 KRT6A AMIGO2 LEMD3 DDOST FUS MCTS1 RPS28 TRIOBP SNX9 TCP1 WDR1 CSDE1 DENR ZCCHC8 SRP54 SUPT16H NDUFS3 SCCPDH UBXN4 ZC3H18 RAD50 EXOSC9 RPL14 EFHD1 COPA CSNK1A1 NDUFS7 AKAP13 FUBP1 SLC25A6 HACD3 ZNF207 DAD1 EXOSC2 RBBP4 MED12 MRPL11 THOC3 TARDBP SF3A1 HNRNPA1 KRT19 RBFOX2 NME4 API5 RPN2 FUBP3 ANXA1 ZC3H15 NKRF ZNF250 EMG1 RNMT ENAH IPO7 CALU ZNF362 RPRD2 MED1 AHNAK2 SNRNP40 GALNT2 DNM3 MT-CO2 MYOF METAP2 OCRL TNS1 URI1 XRN2 POP7 SSR1 DDRGK1 EIF4E2 HSD17B12 ACAT1 IKBIP KRT2 DHX35 CLASRP RPL24 CALM3 ARPC5L ACTN1 DDX3Y RPL37A NDUFA6 CCT8 EPS8L3 ECH1 MANF ETFB FAU RBM25 BABAM2 VEZF1 EZR KTN1 RPS25 CRAT INPP4A RFC4 RBM47 ACTL6A UGT1A6 FGF2 RRP12 ATP5F1A KRT14 HNRNPUL2 FMR1 LARP1 ATP5F1C EIF2S1 MRPS7 RPA1 LBR MAZ PRPF38A ELMO1 CAND1 ATP5PO SEPTIN2 NDUFA11 RPS7 HK1 EXOC2 GLG1 PSMD6 NDUFA13 ASCC2 TMEM126A MPHOSPH10 LSM14A EPN1 RPL30 ERGIC1 COL5A2 MSH2 SMARCE1 ATAD1 ALDH18A1 MTA1 DHX30 NDUFS1 PURB EPB41L4B ALB DNM1 RPL12 HNRNPA2B1 RPS21 PATL1 SEC63 DNAJC8 ORC3 RPS9 ANXA4 SF1 CNOT9 LIMCH1 TUBA4A EIF3A CHD3 PHF3 TOMM40 IARS1 PIN4 CPEB4 ARL6IP5 HNRNPR RBM26 EMD DDX41 DPY19L1 TOP2A PAXBP1 RPS6 GLUD1 SEC61A1 ALDH3A1 DYNLT1 RTN4 EIF4H VPS13A DNTTIP1 CBX4 ZNF76 SFSWAP GOLGA2 TMEM205 DECR1 RPL10A LONP1 PA2G4 RBM14 RHOT1 MARS1 TRAP1 UQCR10 RBM33 MTDH NUP93 PDS5B EIF4A1 NOLC1 CS MRPS21 PAF1 PSIP1 ALDH1A1 UBAP2 SRSF9 LENG8 PON2 HSD17B11 RBM7 TRIP12 TIA1 IQGAP3 PDIA6 RPL32 SSB ACTR2 ADD1 SMAD3 SNRPA LMO7 NSUN5 RPL18A MYL12B RPL8 GTF3C3 TRMT1L PSMC4 KRT1 MRPS12 PTBP3 CHERP ATF1 TMPO SNRNP200 SLC25A3 TXN PTPN1 MYADM SLFN5 POLR2B HADHA CCDC137 EMC7 TCEA1 YLPM1 DDX3X PACSIN3 TMEM214 NAA25 HSDL2 KRAS YTHDF3 CBX5 SART3 ASH2L PPHLN1 RPS5 INO80D TMED10 HNRNPK RPL22L1 SRPK2 NTPCR SNRPF CARS1 CHMP1A PLEKHA6 RFC1 RAB10 PLOD2 PGAM5 RAI1 WDR3 STRAP DSTN DECR2 ZC3HAV1 NCOA5 SSRP1 ANP32B SRP68 RFC2 TRMT10C CYP2S1 NDUFA5 SUGP2 SMARCC2 EWSR1 UFD1 COL5A1 CHTF18 TP53BP1 YWHAG MAP4K4 UQCRC2 SRP19 LARP4B KRT80 OCIAD1 PRPF19 CHAMP1 CHD1 DNAJB1 CMAS CUL1 CIRBP ACOX1 BLM HSPA4 BUD31 STAU1 TRIM26 NPM1 CPSF6 POLDIP3 SEMA3C ZNF148 HSPA8 EHD1 COPB1 PRPF31 SUPV3L1 TMTC3 LDB1 TRIP4 PRP4K EIF5B USF1 CCT3 EIF4B ERCC2 LIG3 HPF1 HBS1L RARS1 MIDEAS MTREX RSU1 TUBB4B PSMD8 KPNB1 ITSN2 AFG3L2 PGAM4 ZNF598 RPL35A EIF3K FSCN1 PPIG ATP6V1E1 LYAR SNRPD2 SMC3 RPL18 NFIC RNF213 RRP8 NR2C2 HNRNPM SRP72 TSR1 PPARD SRSF7 HKDC1 KARS1 P4HB KRT17 MRPS34 SEC61B ILK HARS1 KASH5 PAIP1 RPL35 CUX2 NDUFA8 VDAC1 RBMX PSMC1 NT5E TRIM41 RACK1 FIP1L1 TSSK4 POLR2A MT-ND1 CCDC175 BASP1 SLC2A1 MKI67 GTF2H1 RPL22 UGDH MOGS CAPZB RPP25L NR0B1 CSNK2A1 CTSL XPO5 ERCC3 RBM15B CSTF2T SLC3A2 PRPF6 PABPN1 CDK5RAP3 TFAM RING1 MYO1B PABPC1 KRT7 WBP4 UPF1 SPCS3 JUN PCID2 RBM39 NOP58 TNFAIP2 MAP2 RAI14 TGM2 ADD2 ACOT13 EXOC7 DNAJA1 RPS4X ETF1 FLOT2 RUVBL1 GDI2 RPL6 KMT2A NFIB CDK11B PKM FEN1 LARP4 CHD7 PTRH2 ALDOC UFL1 THYN1 HNF4A ARL6IP4 RPLP0 FOXA2 ALKBH5 MYL6 EBNA1BP2 ATXN2L RNGTT RPL4 HDAC1 POLR2C HRNR USP9Y KHSRP RSRC2 PRKD2 H4C1 CPSF4 PRRC2C BTF3 LPP NTHL1 TUBB MKRN2 MGST2 ATP1B1 DIMT1 YWHAZ NCKAP1 MRPL17 AGK RTRAF SF3B2 AP2B1 KIF2A LRPPRC ESRRA CDK9 RPL7 KHNYN CNOT1 NDUFS4 WDR5 DAZAP1 MGA CDK15 BAZ1B G3BP1 ILF3 CD109 TBC1D10B SNRPB HSPA2 ITGB1 NOL6 CPSF7 PDS5A PDIA4 TXNDC5 ZBED1 ATAD3A PPP1CC NRF1 PTGES3 ESYT1 PBXIP1 SLTM MCM5 TUBB4A BMI1 RHOG ANAPC4 ASCC3 RBM3 SUN2 RRAS ANXA13 PCBP2 KRT36 SETD1A UTP14A COLGALT1 MCM7 EIF3J H2AZ2 DHX15 NDUFA9 MAVS UBP1 STT3B NUMBL DUSP11 RPL5 DHX38 RBM15 TMCO1 ABCC1 JAK1 RPL3 TFRC H1-0 UBTF SMG8 UTP3 SCRIB EXOC4 HNRNPH2 VCP PRPF8 DNM2 HSPG2 MGST1 LDHA THOC6 HADHB ARPC4 CWC25 CLPX HP1BP3 ABCF2 PDCD11 EXD2 YWHAB CHLSN SEPTIN4 ARPC3 ZFR TIGD2 DDX10 HSPA1B DDX1 PSMC2 CBX3 SEPTIN11 VIRMA CHD8 RNF20 EIF3M RPL23A EEF1A1 CDK7 MYEF2 CAPZA1 AAAS TBL2 KRT10 SRSF10 IRF2BP2 FNDC3B NONO MYO1C ALDOA USP10 CNN3 MAFF HDGFL3 TRA2B ZNF787 TXNRD1 AKR1C1 ZNF512B H1-10 RAB5C PFKP CDC23 STK3 RANBP2 AGO2 OSBPL8 BYSL EIF3CL CYFIP1 ANAPC7 LRWD1 CTNND1 BUD13 MTHFD2 SEC61G TPP1 SARNP LSM2 GTF2E1 YTHDF1 NAA16 TIAL1 YWHAE RAB13 BHLHE40 DHX16 CHTOP KRT5 RPLP1 AHCYL1 PRMT5 DHX36 AGR2 PALLD DDX42 HEXIM1 EIF4G1 CTSD RAB11A TSLIG3B IQGAP2 TANC2 RALB NOP9 ALDH2 MAST3 NCOR2 EHHADH CGGBP1 TPR PLEC SMNDC1 KNOP1 EMC3 GLIPR2 ZNF451 POLB CSNK2B DHX8 KRT15 SRPRB EIF5 PPIB PDIA3 ANP32E SSR3 FSBP RPS19 RRP1B HNRNPUL1 EHBP1 BICC1 SGPL1 APOBEC3C CDR2L ACACA FGD4 PHF23 PACS1 USP39 DOCK9 NR2F2 TNRC6A MICU2 RPS15 IQGAP1 KPNA3 SMARCB1 GAPDH DNMBP ENO1 YES1 AIFM1 DTX2 SART1 ANXA6 EMC1 CTBP2 PICALM PRXL2A MAP4 TOMM70 PGD XRCC1 ABTB3 AHCTF1 COX4I1 CPNE8 PHC3 RPS24 NCBP1 VDAC2 MTA2 SRSF3 DHX9 DBT HSPA5 NELFB PNKP SRC CENPB POLR2G CSTF2 MBOAT7 SRPRA GTPBP4 MSH3 RRBP1 SEPTIN7 TERF2IP CYC1 CYCS EIF3E SNU13 G6PD SMC6 MGST3 HIC2 SEC11A SIN3A S100A4 RPS14 TXNIP CENPV CD2AP CPT1A FNBP4 FAM162A ITCH RIOX1 TCF25 EIF3D TUFM SCAF1 PUM1 MAGT1 VARS1 PHF2 RPL27 CTCF PTPN6 ZBTB25 PRSS23 TIMM50 STIM1 EPS15L1 KIF1C AKAP8 JAGN1 NIBAN2 ZNF326 MARK3 PALS2 POLR1E ADNP ACTR1A GNPNAT1 RNF2 RPL31 NXF1 TRRAP SLC25A11 CETN2 NOP2 HNRNPA3 EIF2S3 CELF1 KRT84 U2AF2 ABHD12 PRKRA FDXR PLS3 ACSL4 RPLP2 MATR3 MORC4 PACSIN2 TRIM28 TMEM258 WDR11 ZMYM4 SRBD1 ALYREF S100A13 SP1 MYH9 NSUN2 FKBP11 SYNCRIP TP53I11 LSM6 NELFE RCN1 FOSL2 SSBP1 SLU7 CORO1C PDLIM7 EIF4G2 SNRPD1 EIF5AL1 RCC2 RPL26 GSN DHX37 FXR2 KRT31 LSM4 RPS23 STAT1 GTF2E2 DDX47 NOC2L PSMD2 MISP TERF2 YWHAQ VAPA UBAP1 KRT83 ALDH3B1 TEAD1 QARS1 POLR1G SRP14 ACTC1 ABCC3 GULP1 PNPLA6 CD2BP2 OPA1 MORF4L2 DHRS3 UTP6 RPL23 LETM1 TKT
Column: pone.0298295.s004.xlsx-Sheet1-Unnamed_1

Paper: PMC10866488 (part 1 of 3)
